Paper: PMC5882311
Source: Rummagene, which extracts columns of genes from supplementary tables. Genes are given as human symbols even where the study used another organism, and not in the table's order.

Column: oncotarget-09-15968-s003.xlsx-average_log2-Table_S2_WNT_target_genes_after_disruption; oncotarget-09-15968-s003.xlsx-Raw_data-Unnamed_1
Caption: cancer was extracted from the report by Nusse et al. on their web site (**Supplementary Table 2**)
Genes (31): AXIN2, BIRC5, BMP4, CCND1, CD44, CLDN1, DKK1, EDN1, EFNB1, FGF18, FOSL1, GAST, ID2, JAG1, JUN, L1CAM, LEF1, LGR5, MET, MMP7, MSL1, MYC, MYCBP, NRCAM, PLAUR, PPARD, SOX9, TCF4, TIAM1, TNFRSF11B, VEGFA

Column: oncotarget-09-15968-s002.docx-0-Symbol
Caption: statistical significance (Supplementary Figure 1B, P=0.067). We called these 85 genes the “disruption signature” (**Supplementary Table 1**)
Genes (85): ABL2, AGPAT4, AKAP12, ALOX5AP, ANKRD29, ANO1, ANXA1, AOX1, ASB2, CAVIN3, CCDC80, CCN1, CCN2, CD59, CD86, CDKN2B, CLIC2, CSF1R, CSF2RA, CSGALNACT1, CXCL8, DSE, EGR3, EMP1, EMP3, ETS1, FLNC, FOSB, FRMD4B, GLIPR1, GREM1, HMOX1, HSPB8, IGFBP6, IL1RN, INHBA, INMT, IQCJ-SCHIP1, IRAG1, LAMA2, LBH, LHFPL6, MEF2C, MMP1, MRGPRF, MYADM, MYO5A, NCF2, NR3C1, NR4A3, PANX1, PDE2A, PDGFRL, PLAU, PLK2, PMP22, PRDM1, RASSF2, RBM20, RCBTB2, RFLNB, RGS2, RNF150, RYR3, SCHIP1, SEC14L1, SFRP1, SGK1, SHC4, SLC2A3, SOCS3, SPOCK1, SPON1, ST8SIA1, SUGCT, TAGLN, TJP1, TNC, TSPAN2, TSPAN4, TUBB6, VIM, WWTR1, ZEB1, ZNF469
